Paper: PMC9175532
Gene lists read by software from the paper's tables and supplementary files (Rummagene). Names were converted to human gene symbols, whatever the organism studied; row order is not kept.

Column: 41598_2022_13585_MOESM2_ESM.docx-1-ADAM8
Caption: described in the “Materials and methods” section, 656 overlapping (intersection) genes were identified between **1**  Supplementary Tables
Genes (37): BMP2, BDKRB2, AGO2, BCL3, CMPK2, ANGPTL4, CD55, CCL5, APOBEC3D, APOL3, CCBE1, BST2, BCL2A1, ADM, BRAF, AKAP12, BBC3, BTG2, CD68, BCL6, BMF, ADRB2, BTN3A1, ATXN7, BCL10, CD274, APOBEC3F, BIRC3, CCL2, CEACAM1, CASP1, CCL20, CLEC4E, BTN2A2, ATF4, BHLHE40, ATF3

Column: 41598_2022_13585_MOESM2_ESM.docx-1-CNOT4
Caption: described in the “Materials and methods” section, 656 overlapping (intersection) genes were identified between **1**  Supplementary Tables
Genes (37): EIF2AK2, DUSP10, FOS, CSF1, EFNA1, CPEB2, RIGI, CX3CL1, ETS1, CXCL3, CYLD, ERRFI1, CPEB3, CSF2, DUSP1, EHD4, DUOX2, CXCL1, EGR1, CYP1A1, F3, CXCL2, CREBRF, DLL1, CYP3A5, CPEB4, CXCL10, EREG, CSF1R, DTX3L, FGF18, FER, DDX60, CXCL11, CSF3, DAB2IP, DHX58

Column: 41598_2022_13585_MOESM2_ESM.docx-1-FOSB
Caption: described in the “Materials and methods” section, 656 overlapping (intersection) genes were identified between **1**  Supplementary Tables
Genes (37): HDAC9, IFIT5, IFI44L, FOSL1, GBP1, IFIH1, IFITM1, FOXO3, GATA3, GADD45A, GDF15, IFI6, HIVEP1, IFIT3, HAS2, ICAM1, IDO1, HERC5, GATA6, GBP2, FOXO1, IER3, GBP3, FRS2, IFIT1, IFI35, HES1, IFIT2, G0S2, FST, HLA-F, GBP5, GBP4, IFI16, HBEGF, IFITM2, GADD45B

Column: 41598_2022_13585_MOESM2_ESM.docx-1-IFITM3
Caption: described in the “Materials and methods” section, 656 overlapping (intersection) genes were identified between **1**  Supplementary Tables
Genes (37): JAK2, IRF1, IRF7, INO80D, KDM6A, KLF5, LGALS9, INHBA, KDM6B, IFNGR2, IL1A, JUNB, IFNL3, ISG20, IL23A, JMY, IRF2, IL11, LTB, ISG15, IL10RA, IL15, LIF, IRF9, IFNL2, IL12A, IL22RA1, IRAK2, KLF2, KLF4, IFNB1, JMJD1C, IRS2, IFNL1, KMO, JUN, IL6

Column: 41598_2022_13585_MOESM2_ESM.docx-1-LYST
Caption: described in the “Materials and methods” section, 656 overlapping (intersection) genes were identified between **1**  Supplementary Tables
Genes (36): MUC1, NR1D1, OAS3, NKX3-1, NCOA7, NR4A2, MIER1, MYD88, MX2, NFKBIE, NFE2L2, NFAT5, NFKBID, OPTN, NUAK2, MAP3K8, MAP3K13, NFKBIZ, NLRC5, OAS1, OTUD4, NGFR, NMI, OASL, OAS2, NOD2, OTUD1, NFKB1, NR3C1, NAMPT, MT2A, NR4A3, NEDD9, NFKBIA, NFKB2, MX1

Column: 41598_2022_13585_MOESM2_ESM.docx-1-PARP10
Caption: described in the “Materials and methods” section, 656 overlapping (intersection) genes were identified between **1**  Supplementary Tables
Genes (37): REL, PIM1, PDGFB, PTX3, PMAIP1, PRKD2, PDE4D, RET, RELB, PDE10A, RIOK3, PTGER4, PLAUR, PPP2R5B, PARP14, PPP1R15A, PDE4B, PSMB9, PSMB8, PIP5K1A, PYROXD1, RORA, PTGS2, RICTOR, PML, PRKCE, PROX1, PIK3AP1, RASGRP1, PELI1, PNPT1, PER2, PCK1, RIPK2, PER1, PLSCR1, PARP9

Column: 41598_2022_13585_MOESM2_ESM.docx-1-RREB1
Caption: described in the “Materials and methods” section, 656 overlapping (intersection) genes were identified between **1**  Supplementary Tables
Genes (37): TMEM106A, SAMHD1, RSF1, SIK1, SP100, SDC4, TANK, SOCS2, SMAD3, SAMD4A, STAT5A, TCF7L2, SECTM1, SLC5A5, TET2, SMAD7, STAT1, SOD2, SMURF1, SNAI1, RSAD2, SH2B3, SOCS1, SELE, RUNX2, STAT2, SOX9, SPRY2, SOCS3, TICAM1, TNF, THBD, TLR3, SKIL, TNFAIP3, SEMA7A, TET3

Column: 41598_2022_13585_MOESM2_ESM.docx-1-TNFRSF9
Caption: described in the “Materials and methods” section, 656 overlapping (intersection) genes were identified between **1**  Supplementary Tables
Genes (32): ZFP36L1, TRIM22, TRIM38, ZBTB20, XAF1, TP53BP2, USP53, UBE2L6, ZC3HAV1, TRIM14, UBASH3A, TREX1, ZC3H12A, TRAF1, TRIM25, TRIB1, VEGFA, ZEB2, TNFSF10, ZFP36, TRIM5, TNFSF13B, TRIM21, ZNF175, USP42, ZNF675, UBA7, YOD1, ZNF462, USP18, USP43, ZNF277
